Paper: PMC9674520
Gene lists read by software from the paper's tables and supplementary files (Rummagene). Names were converted to human gene symbols, whatever the organism studied; row order is not kept.

Column: 41397_2022_288_MOESM4_ESM.xlsx-Sheet1-Gene; 41397_2022_288_MOESM5_ESM.xlsx-Sheet1-Unnamed_0
Caption: all putatively deleterious variants and their estimated activity scores is provided in Supplementary Table **2**  Supplementary Table 2
Genes (8): CYP2A6, CYP2B6, CYP2C19, CYP2C8, CYP2C9, CYP2D6, CYP3A4, CYP3A5
